Paper: PMC5374643
Source: Rummagene, which extracts columns of genes from supplementary tables. Genes are given as human symbols even where the study used another organism, and not in the table's order.

Column: srep45753-s1.xls-Primers_for_qPCR-Primers_utilized_in_the_study
Caption: Supplementary File 1
Genes (8): PPARA PTGS2 FFAR3 GPI PPIA IL18 CRAT PSMB2
